Paper: PMC12745368
Source: Rummagene, which extracts columns of genes from supplementary tables. Genes are given as human symbols even where the study used another organism, and not in the table's order.

Column: jop-28-4-367.nxml-Table_1-Std
Genes (10): C12orf57, C2, C3, C4A, C5, C6, C7, C9, PLAC8, SUPT20H
